Paper: PMC12117037
Source: Rummagene, which extracts columns of genes from supplementary tables. Genes are given as human symbols even where the study used another organism, and not in the table's order.

Column: Data_Sheet_1.csv--Unnamed_0; Data_Sheet_1.csv--gene
Genes (582): RPLP0, PPT1, RPL18A, CTSH, CYBB, EEF1B2, HLA-DPA1, CDV3, RPL19, CD84, C12orf57, LUC7L3, RPS25, RPL7, ATP5MG, RESF1, SSR3, HMOX1, RPL35, PPP2R5C, RPS19, CPVL, MT-CO2, LCP1, RPS27, HLA-DMA, IL7R, HLA-DQA2, SH3BGRL, CD63, MT-ND4L, GADD45B, PSME2, SGK1, C6orf62, SF3B1, LCK, MAP3K2, TBXAS1, JPT1, NINJ1, MAFB, GNG5, CTSD, REL, CTSB, SAMHD1, CAP1, TGFBI, IFNGR1, ARHGDIB, RALGPS2, RPL37A, SRSF5, CD2, FPR1, MYDGF, HSPA1A, SOD1, RPL39, FCER1G, NCKAP1L, GZMA, SAMSN1, BANK1, RPLP2, FCGR1A, ANXA5, CYFIP1, SH3BGRL3, RAC1, LGALS1, SIGLEC10, RPS15, MT-CO3, ANKRD12, PLXDC2, S100A6, SLCO2B1, CCL4, MS4A4A, TKT, SKIL, PSME1, SNRPD2, ATP6V0B, NKTR, PICALM, NCOR2, PRDX1, ASAH1, WASF2, RPL31, PFDN5, TRA2B, NDUFB2, SF1, IFITM3, ARGLU1, SLC2A5, TRIR, AKAP9, RPL21, HLA-DPB1, RNASE6, PTMA, MYO1F, BTG2, TGOLN2, ANKRD44, SLC11A1, FCGR2A, RPS29, TALDO1, ARHGAP18, RPL36A, RPS9, RPS2, MTDH, RPL27, MTPN, CD14, AP2S1, RPL32, FAU, RIPOR2, TNFRSF1B, PKM, MACROH2A1, DBI, CSNK1A1, PREX1, RGS10, GPR183, ATP5F1B, RPL14, GRB2, MCL1, BTG1, ZEB2, COTL1, NAP1L1, POU2F2, STAB1, PSAP, PIK3R1, LAMTOR4, RPL38, P4HB, MT-ND2, CD74, COMMD6, KLF6, LPCAT2, TCF25, LIMS1, RPL6, YBX3, BTF3, TMEM219, CALM2, RPL8, RPL24, EFHD2, HTRA1, TREM2, FOSB, TNFRSF13C, APRT, RPS5, MGAT4A, RPL3, CD163, RPL26, CFLAR, FCGRT, IGSF6, DYNLL1, NOP53, RPS16, PRRC2C, CSTB, RPS3, SLC16A3, SERPINB6, IL32, STK17B, RPS28, RPN2, KMT2E, DDX24, RPL35A, VMP1, LYZ, CCL5, PDK4, RGS1, HLA-DRB5, LDHB, RPL9, YWHAH, JUND, RPL4, RPS6, HINT1, RPS26, POMP, RPS20, GLUL, MS4A6A, CALM1, WSB1, GZMH, RPSA, CSDE1, LYN, DENND3, CORO1A, METRNL, GIMAP7, SRSF7, CCNI, RCSD1, CEBPD, CST7, ACAP1, RPLP1, CD164, GSTP1, VSIG4, ALOX5AP, GAPDH, HCLS1, MIS18BP1, BASP1, HLA-DQB1, LAMTOR1, SYNE2, SLC25A5, SAP30, DOCK4, BMP2K, IKZF1, RASSF4, HSP90B1, FCGBP, RHOA, C1orf162, ALDH2, GNAI2, BNIP3L, A2M, GNB1, NACA, CALR, CD37, LAPTM5, HLA-DRB1, CPM, GMFG, EVL, RPL22, RPS3A, MARCKS, PHC2, RPS4X, CD69, CXCL16, CYTIP, RPL23, RPL13, SMAP2, MNDA, VSIR, OGFRL1, RPS14, LHFPL2, HSP90AB1, ATP6V0E1, CST3, RPL36, RPS15A, RPL10, ANXA2, RPS11, IFNGR2, HLA-A, OAZ1, PABPC4, MZT2B, RBM25, RNF13, ATP1B3, DUSP1, RB1, GRN, TSC22D3, BIN1, ETS2, RPS13, USP53, UQCRH, CD9, RPS18, RPL18, KTN1, NAMPT, S100A9, ARPC1B, KLRB1, GUK1, GOLGB1, UBA52, TMEM14C, PLAUR, NOP10, ZFP36L2, PTPRC, SCPEP1, SLC2A3, MYL12A, B2M, CYRIB, FKBP5, ITGB2, PCBP1, FGL2, TYROBP, PABPC1, RPL28, ATP5F1C, RAP1B, GLRX, SPP1, TPM4, ACTB, RPL34, CLEC7A, RAN, AKR1B1, TLN1, FCGR3A, RPL15, TMA7, HAVCR2, C1QB, CTSZ, ZFP36, TLE5, CCDC88A, ITM2B, RHOG, EGR1, C1QA, THEMIS2, VDAC1, TSPO, GSTK1, RNF213, FXYD5, SERPINA1, GNAS, LTC4S, CAPG, GSN, ATP6V1F, LEPROTL1, APBB1IP, RPL30, APOC1, PCSK7, LST1, MOB1A, TXNIP, GNB2, ISG20, CSF1R, MAT2A, STK4, SNX3, LITAF, PNISR, MT2A, EIF4G2, RPS4Y1, RPS23, PGLS, RPL29, NKG7, CAPZA1, CYBA, HLA-DRA, RPL27A, RAB31, TPI1, CNPY3, SORL1, HSPA5, CD52, HERPUD1, LIMD2, C3AR1, VIM, TIMP2, HLA-F, RBPJ, HCST, SRGN, MT-ND3, MEF2C, HSPA8, CTSL, RPL7A, PYCARD, RPS8, MSR1, PNRC1, CD79B, DSE, SKAP2, CD48, RHOB, LDHA, TYMP, FTH1, MGAT1, TOMM7, QKI, RTN4, VAPA, IL18, PLAAT4, CD81, CIB1, RPS12, CMTM6, BRI3, ACTG1, TMEM176B, KLF2, RNASET2, PRKCB, APOE, HIF1A, OLR1, FOS, RPL36AL, CHCHD10, ICAM3, SAT1, SPI1, SERPINB1, MS4A1, ZFP36L1, TMED9, RACK1, LPAR6, TIMP1, OST4, ENO1, RPL23A, RAP1A, GPX4, MEF2A, SDCBP, APLP2, RPL11, CD3G, VAMP8, LTB, PFN1, RGS2, CAPZB, RBM39, RPS27A, N4BP2L2, MYCBP2, SEC11A, YBX1, PGK1, CTSS, RNF130, ARL4C, FTL, PCBP2, CLEC5A, IL13RA1, TPT1, PLSCR1, LAPTM4A, LY86, CIRBP, DHRS7, PPIA, RNASE1, GLIPR1, EEF2, PLEKHO1, RPL10A, CANX, RNF149, SMCHD1, SOCS1, TCF4, GZMK, PTP4A2, CD99, ARPC5, HLA-C, TMBIM6, C3, ARRB2, RPL37, S100A11, HLA-DMB, GIMAP4, RAC2, SLC25A37, ATP6AP2, AIF1, EEF1A1, CD79A, DAB2, HLA-E, SP110, SUB1, LILRB4, CAPZA2, MFSD1, MPC2, IER3, ADAP2, YWHAZ, KCTD12, CD3D, BHLHE41, JUNB, TUBA1B, ANAPC16, RPL41, PIK3IP1, RPL12, ACTR2, LAP3, EZR, CEBPB, YWHAE, EIF4A1, SARAF, STK17A, MYL12B, RPS10, CXCR4, ACSL1, TOP1, ARPC3, CCL3, H3-3A, PLIN2, RPS7, RPL5, C1QC, RPL13A, MT-CYB, PPDPF, NPC2, SSR2, CLTA, GSTO1, S100A4, GPR34, EEF1D, MS4A7, ETS1, RPS21, SLC1A3, PSMB9, SERP1, HLA-B, EPB41L2, HLA-DQA1, CD68

Column: Data_Sheet_2.csv--overlap
Genes (107): MNDA, CD14, NPC2, CPM, HLA-DQB1, CTSH, RGS10, FCGR2A, MYO1F, GPR183, RNASE6, CTSS, ADAP2, TNFRSF1B, HLA-DRA, FGL2, HLA-DRB5, HMOX1, HLA-DMB, TGFBI, LTC4S, LST1, HLA-DQA1, PLAUR, PLSCR1, IL13RA1, CEBPD, SERPINA1, LYN, IGSF6, FCGBP, FCGR3A, CLEC5A, ARPC1B, IL18, RNASET2, FCGR1A, TMEM176B, FPR1, CPVL, RGS1, LGALS1, SPI1, APOC1, SPP1, VSIG4, ARHGAP18, HLA-DQA2, S100A9, SIGLEC10, TREM2, S100A11, GNG5, C1QB, CLEC7A, SKAP2, MS4A4A, IFITM3, SLC16A3, TYROBP, CD68, ALOX5AP, HCLS1, MSR1, VAMP8, HLA-DRB1, LAPTM5, MS4A6A, ZFP36, FCER1G, C1QA, HLA-DPA1, IER3, HLA-DPB1, LPAR6, TYMP, LHFPL2, STAB1, CYBA, PYCARD, TSPO, SAMSN1, LYZ, ANXA2, TIMP1, VIM, SERPINB1, AIF1, MS4A7, LDHA, TBXAS1, C3, HLA-DMA, CD74, ITGB2, GLIPR1, CTSZ, ANXA5, CD163, LY86, C1orf162, HAVCR2, SRGN, CAPG, GLRX, C1QC, SLC11A1

Column: Data_Sheet_3.csv--AIF1
Genes (15): FCER1G, LAPTM5, HLA-DMA, TYROBP, CAPG, ALOX5AP, FCGR2A, S100A11, FPR1, SERPINA1, SERPINB1, TNFRSF1B, CYBA, MSR1, SLC11A1
